Gene lists read by software from the paper's tables and supplementary files (Rummagene). Names were converted to human gene symbols, whatever the organism studied; row order is not kept.

Genes (5): HIP1, NSD1, SPEN, TP53, WDFY3
Column: fonc-11-654140.nxml--Gene
Caption: from 3.9 to 164 times the amount present in circulation before the surgical procedure (**Table 2**)  Enrichment in ctDNA post biopsySPENHIP1TP53NSD1WDFY3

Paper: PMC8181420
